Paper: PMC4877278
Source: Rummagene, which extracts columns of genes from supplementary tables. Genes are given as human symbols even where the study used another organism, and not in the table's order.

Column: nihms-728909.nxml--Putative_Target
Caption: of target genes reduced HNSCC invasion, proliferation, metastatic dissemination and enhanced response to therapy (**Table 2**)  Putative RNAi targets associated with sequence-specific nucleic acid targeting in HNSCCAURKACD74Cyclin-D1EGFRGLUT1HIF-1αNF-κ BNTSR1PKCεRelARRM2SETSPHK1TERT/VEGF/BCI-XL
Genes (8): AURKA SLC2A1 SET SPHK1 CD74 NTSR1 RRM2 EGFR
